Paper: PMC8452921
Gene lists read by software from the paper's tables and supplementary files (Rummagene). Names were converted to human gene symbols, whatever the organism studied; row order is not kept.

Column: Table_1.XLS-up_L_P_vs_L_D-Unnamed_18
Caption: 1,095 up-regulated DELs and 1,548 down-regulated DELs (fold change ≥2, p < 0.05). DELs (**Supplementary Table 2**)  Differentially expressed lncRNAs  Click here for additional data file
Genes (316): ALG3, MAP3K20, LSM1, PTDSS2, NFATC2IP, DLGAP1, TRIML1, ZHX3, MAZ, KLF6, CERS2, ID2, PDPK1, ZNF232, ANKFY1, SIKE1, NQO1, REV3L, SH3TC2, LRRC52, MAPKBP1, SNAPC2, DIS3L2, TRNAU1AP, SLC7A11, OR2A42, CMTM8, ELK3, CDKN2B, CLCN6, USP17L3, SAMD4B, CADM1, STUB1, TARS1, DYNC1LI2, TMEM254, MYH11, NAPA, HEATR5A, CORO1A, TNFRSF10A, MAPRE3, PPIC, RRM2B, VCAN, SMAD9, TBCA, ARL8B, CTBP1, DLGAP4, CD24, NICN1, FGF1, RO60, TROAP, CBX8, PRMT5, IGF2R, IL6ST, FBXL18, ZBTB20, KLHL42, NOL8, CAPN1, RABGAP1L, NKD1, BCL6, OR2A1, MXD1, PSMB7, CYBC1, HYCC2, VPS52, GNPNAT1, AVL9, KPNB1, HMGA1, APCDD1L, TCP11L1, SUN2, SNF8, JMJD8, CCAR2, EMC3, NCAPD2, SKAP1, CDKN2A, SERPINH1, SRP54, MYO9A, PTGDR2, ECD, PSMD1, FBXL19, KIFAP3, ASIC2, FSIP2, ERO1A, TUBA4A, ABTB3, PDGFC, NINJ2, EFCAB10, RUVBL1, PRRC2B, RHOBTB1, INAFM1, ACTG1, THBD, UBE2E1, BRI3BP, RAB30, HOXA2, ALX3, FAM193A, CFAP126, ZBTB37, GASK1B, TK2, COX7A2, NUDT22, C11orf96, DZIP1, HMGCS1, KLHL1, HGS, SLC7A8, KPNA1, CA5B, CENPP, SPRY4, IL1R1, HP1BP3, CCDC86, LPIN2, VSTM4, SIX5, ARHGDIA, TMOD3, CAST, SVIL, ARHGEF35, PCGF1, EHBP1, ZNF19, MORC2, GDF11, IFITM3, BAG3, FSTL4, ADAM9, CLASP1, ADCY6, PPFIA1, RASAL2, ZSWIM8, CYB5D2, RFX5, BRD3, CYYR1, FUS, ERCC4, ZMIZ2, VWA5B2, DIPK2B, VPS13B, IRF2BP2, GPC6, NOB1, ASIC1, PITPNB, RFX3, MUC20, KIF13B, NOP14, UTY, PRPH, NOL10, ORC2, SNX29, IKBKB, ERCC6, DEMA1, TMEM165, LEPR, THBS3, POU5F1, ALDH1L2, ANKRD11, TMEM161B, SARNP, HOOK2, HS3ST5, RNF26, TPCN2, FAM3D, CLTC, OS9, ZNF407, TEX261, RAB1B, ITPR1, HOXA1, SLC2A13, MKLN1, BAG4, USP22, ZFP91, GALNT2, RPL34, ATF2, WDR11, DNAJC4, TMEM184B, RUSC2, KDM4C, MYO1D, SMG6, ZNF23, UCKL1, SOX2, ERAP1, KCNC4, DMAC2L, DFFA, TMOD1, ST8SIA6, HOXA11, VPS9D1, RNF14, HTR2B, RNF144A, MEIS2, PCCA, TTC39C, NPPA, NOP56, MCMDC2, LBX2, SLC9A7, PXN, CNIH3, CCNJ, HIF1A, FANCL, PPP2R2A, CNTF, RTN3, PIGT, ZNF512B, POLG, USP17L8, HYOU1, FURIN, ST3GAL3, BCAN, GAB2, CUL4A, VRK2, BANP, TANGO6, TUBB2B, DET1, RGP1, NFE2L1, INPP5A, PIK3CA, MYL9, EGFLAM, CARHSP1, ZNF641, UBE4A, DIO3, MGAT2, OR2A7, SMIM2, MARVELD1, VPS51, ATXN3, CRADD, PATL1, CTAGE4, CAPN5, ATP5MG, CCDC59, SPTBN1, METTL25, LRRK1, ALDOC, ALDH1A3, CDC50A, CIMIP2B, CLDN10, HAND2, PEX1, ASB1, BACE1, KDM5C, COL6A2, GRM7, SALL2, PIEZO1, NKX3-1, PI4K2B, FKBP4, KDM4A, UBA5, CCDC107, KCNIP4, RAB27B, P4HB, MYADM, CLCA4, LSM5, HEXD

Column: Table_1.XLS-down_L_P_vs_L_D-Unnamed_18
Caption: 1,095 up-regulated DELs and 1,548 down-regulated DELs (fold change ≥2, p < 0.05). DELs (**Supplementary Table 2**)  Differentially expressed lncRNAs  Click here for additional data file
Genes (359): TFPT, PEX5L, SMAD5, IL12RB2, GSN, PLEKHA6, DICER1, IQCJ-SCHIP1, CDK2AP1, QTGAL, SLC2A1, MASP1, ANKRD36B, SCARA5, RBM18, TNPO1, TM4SF19, ZIC4, ZNF582, SMARCC1, TNFAIP3, LCMT1, MPRIP, FZD4, XIAP, TPT1, ADH1A, PALD1, STARD7, DSP, SMN1, OSGEP, MTHFS, CLSTN2, NPY2R, LY6E, CHRNB4, CLN8, CDR2, PTRH1, SKA2, GMEB2, KMT2A, PRSS21, ENDOU, CHRNA4, DPM1, CBLL1, FRMD6, MAN2C1, SCD, FHAD1, CHN2, TMEM44, GRIN3A, RAB30, KLRD1, TP53TG3C, MUC20, OGFR, TMEM139, MRRF, COG7, RHPN1, DSEL, SOX11, CCND2, TMEM154, GATA6, ZFR2, KLC2, LARP7, SMN2, ASCC3, ABCE1, SCHIP1, ASB3, COL4A2, ZNF143, DPP3, NAV2, PPFIA2, FIGN, TRIM52, ARL5B, METTL23, CCDC144A, PELI3, SENP1, CBY1, MRGPRF, IKBKB, NDRG2, RBM34, SPECC1, ZNF512B, RPL34, CERKL, PDLIM5, PFKM, ZBED3, SLC44A3, SIN3A, NFIA, KRT86, SBF2, CNOT2, NMNAT3, LPCAT2, SLC25A21, RABGAP1L, CD48, NCKAP5, TTC36, CLDN14, OTP, ITGA4, SERF1B, GOPC, ANO3, CNKSR1, INTU, ST3GAL5, MGAT3, PRKD3, SLC35B3, MRGPRE, LHX1, STAB2, CFAP100, ADGRL1, SLC37A1, CARD8, FIS1, AHI1, DDX11, ENG, SLC25A26, BDNF, EBF1, CALCOCO1, ZNF528, BCL7C, CYP11A1, LINGO1, DHX29, MCM3AP, RAP1A, ARHGEF7, H4C15, MAGI2, P4HA2, TMEM61, TENT5A, DCTN1, DPP6, IL12B, TTN, KCND3, DTYMK, HOXA10, ELAPOR1, DNM3, KCNQ2, KCNIP1, MFSD11, ARHGEF33, CDH8, TIAM2, CD63, GPR75-ASB3, STARD13, MAX, SLC24A3, FUBP3, CST6, LDHB, KBTBD7, CLASP1, BNIP3L, SLC39A13, PDYN, ADARB1, DCTN6, PCGF3, PTPN7, TRPM2, ORC6, EFCAB6, BMP8A, RIMBP2, BRPF3, TSPAN18, TRAF3IP2, SERF1A, CTCF, GAS7, FOXK2, ZGRF1, RBPMS, TSHZ2, NFYC, CFAP157, MUC3A, TP53TG3, WEE2, VPS33B, ALDH1L1, RPL38, KIR2DL1, EGFL7, KCNIP4, GSTK1, HCCS, NDUFV2, RNF41, CD164, PAX8, ADH6, TMED7, IL6R, POU2F2, TSNAX, SFT2D1, CASTOR2, EZH1, CYRIB, IDI2, BMF, TMED7-TICAM2, ADH4, KDM4C, LRATD2, SLC3A2, SRGAP3, ADAMTS17, MELTF, GRPR, CTXN2, ZMYND10, C2CD4D, STAM, P4HA1, TTC12, ISM1, H2AZ1, TTYH1, PRKG2, CBX7, PRSS8, CHRNA7, OGA, BTG2, AHR, RUNX1, KPNA3, TMC3, SPRED2, CYP17A1, NBPF11, SBSPON, FN3KRP, FRG1, CERS2, LSAMP, MTRF1, CPVL, SCAI, CCNDBP1, AGPS, H4C14, TRIM37, E2F5, GAS6, ADNP, PARD3, PDE5A, PRICKLE1, SLC41A3, HOXC4, LRRC9, HOXD1, DIPK1B, PEAK1, TMEM67, GALNT9, RBFOX3, LRIG1, RAB6C, PFN2, NLRC5, CLK1, SLIT3, UGCG, HAND2, TP53TG3B, KANSL1, ASAH1, PPP3R2, APCDD1L, ZNF516, LPIN2, MBTPS1, SIK3, RHOBTB3, CSNK2A2, ST20-MTHFS, SPINT1, HNF1A, NTSR1, LRP8, IDI1, SUN2, ZBTB37, CHMP6, CHD2, TACC1, GNA12, SLC25A28, WWOX, HOXC6, EIF2AK3, GASK1B, MYNN, B4GALT1, SRSF2, EMC9, CNTFR, PAPPA, TAS2R1, THADA, LRRC37A3, ENTPD1, MTRFR, TMEM161B, CDYL2, SLC9A9, R3HCC1, DPH6, LDB1, CLRN1, ANAPC10, PAK1, NELL1, TRPC7, NME7, SLC38A6, LSM3, MED15, P4HA3, IGSF21, PFDN1, TMEM9B, NRXN3, OXSM, GFOD1, LAPTM4A, PPIE, ERAP1

Column: Table_2.XLS-down_L_P_vs_L_D-Unnamed_8
Caption: in proliferative and quiescent HASMCs were identified (fold change ≥2, p < 0.05). DEGs (**Supplementary Table 3**)  Differentially expressed coding genes  Click here for additional data file
Genes (639): EPS15L1, NXNL1, CD244, ADAM11, SPATC1L, MS4A6A, TRAIP, IL4R, SOX8, FRRS1L, IFI30, MMP7, SNX3, CEACAM16, KCNIP4, CRABP2, CD84, PLA2G2E, CDK16, SMCO3, TMEM100, PEX2, PFN2, CCDC166, SYBU, ART5, LCN15, POTEF, NAA11, LANCL3, CCNP, LRRC18, NPY, EIF3E, CNBD2, GNLY, UBE2E1, IRAK1BP1, PRDM10, GRIA1, LILRB5, TIMM8A, PDE5A, GSG1L, PIGQ, ANGPTL5, AFAP1L2, FCAR, DECR2, INSL4, FOXS1, ATP6V1G2, NIPSNAP3B, ABR, PNPLA5, DPP6, CHMP3, C16orf89, PYROXD2, NAA38, PALM3, GATA3, ARRB2, WDR89, BCAR1, MAP4, RBP1, SPAG11B, REG4, NGF, DPEP1, SELL, ENG, NFX1, GALNT8, CLDN1, TAF9B, CROT, C3orf38, GCOM1, OTOL1, PIH1D2, FHL3, PHKG1, RARA, BPIFB1, KIRREL2, KHDC1, CCNDBP1, ANXA3, GDAP1, DMRTB1, CIAO2A, ODAPH, ZCCHC12, EEF1E1, FKBPL, N4BP2L2, GTPBP10, RMDN2, HYI, ZNF519, CFAP300, OR4K15, ADORA2A, BEND5, IL5, HGD, GAGE1, AFF3, XIRP1, LMX1B, OR51T1, FTHL17, YEATS4, CLEC7A, SPATA22, EGFR, OR10J1, OMD, AGBL1, SLC39A14, POU4F1, PHB2, MAGEH1, PARP9, NABP2, SLC15A3, IL4I1, SIPA1L1, KIAA1210, TRIM5, LUZP4, RLBP1, SLC38A6, PRODH, CR1, LARP7, CD96, RXFP2, HCST, CHM, FOXP4, RPUSD4, KRT81, RASSF1, KCTD4, SLC22A13, SPI1, H1-2, CSRP2, ZNF678, HILPDA, BTBD7, OR1A1, EID3, TRIQK, ADGRB1, WNT3A, NFYB, PPP1R3C, TOR4A, RILPL2, ZNF32, CELF2, H2AZ2, HYAL1, ADCY6, PARP16, GDF3, CRBN, SIGLEC5, IFRD1, NXNL2, FBXL16, ADA, CD80, CIRSR, STOX2, YAF2, RAET1G, SUGCT, GARIN1B, KHDC1L, PTPRO, N4BP2L1, BEX4, RPL31, NUTM1, OPRM1, PEAK3, PGBD2, POU4F2, PIGY, ZMYM3, WWC1, DDR1, TMEM44, KLK15, ASB4, DLK2, SPON2, BEX1, THG1L, MXRA5, PTPRH, GFRA2, DIO3, DYNC2LI1, FBXO4, ART4, CREBL2, ARX, BCDIN3D, DOK5, MGAT4C, RGR, GYPC, SULT2B1, ALOX5AP, GLIS1, CCDC159, RPL10, RPP25L, CNGA3, NAMPT, HAUS1, FBXO25, BDH2, H3C6, PPP1R9A, RP9, IFI44, HNF4A, TAF7L, PRDX4, RCC1, UGT1A9, ASCL2, CFAP44, SLN, RPL28, NT5C1B, LGALS12, LAMTOR3, CAPS, PRAMEF8, POTEB, CSMD2, C16orf82, CT45A6, IFT43, SLC25A26, OR10H3, MGP, BEX2, SETD9, COQ7, KIF3A, CCNB1IP1, CREBBP, DUSP26, SPATA31A6, KLRC1, THAP10, SSX4B, ANKRD1, KIR3DL3, TEDC1, NCR1, IMPA1, TRIM13, OR4F29, PQBP1, C2orf80, SRBD1, FGF17, HOXB6, IFIT1, RERG, OLIG3, SACK1F, INSM1, AMDHD1, TMEM250, TYRP1, SFTPB, EFCAB7, PTN, UNC13D, CLEC2B, U2AF1L4, PLEKHD1, VDAC3, VSX1, ST14, C8orf48, XRCC4, MARCHF1, TAS2R43, FANK1, TMEM17, FYB1, ADSL, RPTN, PHYHD1, ITPKB, MCHR2, MYOG, RWDD3, CTHRC1, KRTAP9-4, KIAA0513, KBTBD11, EDF1, HS3ST1, PKIG, TATDN3, RPSA, IFNLR1, LYNX1, ORC6, DBP, TMEM42, ITFG2, PCDHB2, C10orf120, PLA2G4E, PRR19, FBLN7, PIWIL1, EFCAB12, P2RX6, ZNF665, VEGFB, DEF8, ASPNAT, ACTR10, IFT122, OGFOD3, PIK3R1, OR52N2, SMIM20, TET2, CYP2A13, MYNN, CD8B, MMRN1, TCL1A, DUSP11, BTC, INO80B, CASS4, EMC3, SPTBN2, ANXA2R, UBASH3A, CFAP96, GAGE10, MED7, CAMLG, CAMK2A, CAVIN4, ISM2, CDC50B, GNGT2, BORCS7, PRAMEF20, PRR29, GRP, CCDC126, CD1E, FUT2, PGBD1, MYLK2, WBP1, CDC42EP4, MLF1, OPN1LW, PDE9A, PTGR3, MANEAL, SLC2A14, ASPN, LPAR6, C1orf210, TKTL1, PLPP2, HOXC4, AKR1B10, MFAP2, CCT6B, ACE, KLKB1, CELSR1, LRRC34, SLC29A4, PRAMEF9, H2AC17, CALML4, TEX9, BHLHA9, IKZF1, VCPKMT, CHKB, COQ10A, ACOXL, SLC6A9, HDDC2, ZGPAT, PRAMEF18, COPS2, CAPZA2, COL21A1, TCEAL1, ADAMTS17, BEND2, C1orf21, LTK, NKX2-5, CELF6, ZNF596, SYT4, H2BC5, SSBP4, ZCCHC17, LOC100288966, RIBC1, LHX9, IL17REL, NLRP3, SLC29A2, CDK4, TSLIG3C, DYRK1A, NPRL3, SEMA6C, ZMAT4, OLR1, MESP2, KRT20, CTSK, CCND3, PSMC6, CCDC89, ZNF468, C6orf15, AGAP2, MAGEB16, PRSS35, IL11RA, LGALS14, FAM110B, CD5, SPDYE3, CABCOCO1, SYS1, NRG2, COQ5, NEUROD2, TSSK1B, HLA-F, VASH2, EQTN, PRAMEF14, SLC22A1, LAMC2, ELP6, TMEM208, PCSK2, CAPN12, PRIM1, ZNF624, FSAF1, TXNDC9, RBPMS2, CNNM1, TNFAIP8, ACSM5, AP3S2, GABRG2, POTEM, SOWAHD, CFAP65, HOPX, HMGN4, IL3, PYM1, CALM2, ZNF446, KDM4C, THTPA, ESYT3, ZC3H18, GLRX5, PRRG2, CCK, ABTB3, GOLGA6C, SLC40A1, ADPRM, FASTKD4, NGDN, LRRN3, CLK1, HTATIP2, GAGE2B, EDA, BTF3, GIN1, CDKL4, NACA2, SGCD, SDCBP2, RTEL1, ELF5, KRTAP9-9, PLCH1, ETFRF1, ENAH, GAGE2E, ZNF442, HOXD13, DLL3, ATP5F1C, RALGPS1, HNRNPC, PROCA1, CEP43, PEX26, ING4, BTBD18, NAT8, BICRAL, TMEM270, FEV, CA13, TRIM17, GRHL3, HTR5A, OVOL1, KCNJ4, METTL18, ZNF511, NOXO1, EVI2A, SGPP2, RNF183, ZNF276, TMEM106C, INTS6, PROK2, HAT1, DDIT3, ZNF268, SPRR4, SCARF1, RBP3, IL18, MED30, BARD1, TAF11, RIMS4, OXSM, SYNPO2, ATP23, ZNF415, POM121L12, LARGE2, TSPAN8, ASB12, PSCA, ALDOB, FHIP1A, TMEM38A, MLXIPL, SPATA9, MOB1A, BRF2, KIAA0319, MMP13, ACCSL, ANKFY1, NIPSNAP3A, CDK2, SULT1E1, PRR20B, IRF6, NUTM2D, HSD17B11, PSMB10, POTED, MBTD1, WIPI2, TNNT3, BANF2, MPZL3, DLEC1, KRTAP6-3, IKBKG, GAGE2C, KDM5D, PCSK6, PPIE, LUM, BST1, MTHFD1L, RGS3, SYK, RTN4R, PGA4, CDC37L1, KRCC1, SETMAR, HOXC8, EIF4A1, DRD5, CHST9, ANKRD37, MARCHF2, ICA1L, ITM2A, OR52E8, PPA2, SALL4, AKAIN1, UBE2U, CX3CR1, SSX2, LRCH1, ATP1A4, LYSET, LIAS, SPRED3, CRADD, OPALIN, DMTF1, HAVCR1, NSMCE4A
